Paper: PMC7455032
Source: Rummagene, which extracts columns of genes from supplementary tables. Genes are given as human symbols even where the study used another organism, and not in the table's order.

Column: v1.xml-TABLE_I-Unnamed_0
Genes (9): POU5F1, CD44, CTNNB1, NANOG, ITGA2, TACSTD2, ALDH1A1, AXIN2, PROM1
